Gene lists read by software from the paper's tables and supplementary files (Rummagene). Names were converted to human gene symbols, whatever the organism studied; row order is not kept.

Genes (944): ABAT ABCA1 ABCA2 ABCD1 ABCE1 ABI2 ACO1 ACP3 ACTR3 ACVR1 ACVR1B ACVR2A ACVR2B ADAM19 ADAM22 ADAM23 ADAMTS18 ADAMTS5 ADD3 ADK ADRA2C AFF1 AFF2 AFF4 AGO1 AGO4 AHNAK AHR AJAP1 AK3 ALK ALKBH1 AMOTL2 ANK2 ANK3 ANKRD28 ANLN ANP32B ANTXR1 ANTXR2 ANXA11 APPBP2 APPL1 AQP2 AQP5 ARF4 ARHGAP24 ARHGAP29 ARHGAP6 ARHGDIA ARHGEF12 ARHGEF3 ARHGEF7 ARID2 ARID4A ARID5B ARL4C ARRDC3 AS3MT ASAP1 ASH1L ASPN ASTN1 ATF7IP ATG16L1 ATG2B ATG7 ATG9A ATOH8 ATP2B4 ATP7A ATRX ATXN1 ATXN3 AVIL AZIN1 BAALC BACH2 BAP1 BASP1 BCL10 BCL11A BCL2 BCL2L12 BCL2L13 BCL9 BCR BDH1 BDKRB2 BMP3 BNC2 BRMS1L BTLA C1GALT1 CABLES1 CACNA1B CACNA1C CACNA1E CACNA1G CACNA2D1 CACNA2D2 CADM1 CADM2 CALCR CALCRL CALD1 CALU CAMK2N1 CAMK4 CAMKK2 CAMTA1 CAP1 CAP2 CAPNS1 CASP2 CAV1 CBFA2T3 CBL CBX2 CBX5 CBX6 CCDC88A CCL22 CCNA1 CCND1 CCND2 CCND3 CCNG1 CCNG2 CCNJ CCNY CD160 CD164 CD1D CD2AP CD300A CD36 CD47 CD59 CDC14A CDC27 CDC37 CDC42BPA CDC42BPB CDK1 CDK12 CDK13 CDK6 CDKN1C CEBPA CELF1 CELF2 CELSR1 CEP170 CERS2 CERS5 CERS6 CFL1 CGGBP1 CHMP2B CLDN1 CLEC11A CLEC2D CLIC5 CLOCK CLPTM1L CLTC CNN3 CNNM3 CNOT2 CNOT6 CNOT7 CNTNAP2 COL13A1 COL4A2 COL4A4 COL4A6 COL5A1 COL9A1 CORO1C COXFA4L2 CPEB1 CPEB2 CPEB4 CRB1 CREB1 CREB3L1 CREB3L2 CRKL CROT CRTC3 CSF1 CSNK1A1 CTDSP1 CTDSP2 CTDSPL CTNND1 CTSB CTTN CUL3 CUL4A CUL5 CYGB CYLD CYP51A1 DAAM1 DAB1 DAB2 DAB2IP DBT DCLRE1B DCUN1D1 DCX DDAH1 DDIT3 DDX3X DENR DEPDC1 DEPTOR DHCR24 DIAPH2 DICER1 DIXDC1 DLAT DLEU7 DNAJB8 DNMT3A DOCK1 DOCK4 DOK4 DPYD DR1 DSCAM DSG2 DST DTL DUSP22 DYRK2 DZIP1 E2F5 EBF1 EBF3 ECE2 ECT2 EDAR EDEM1 EDNRA EDNRB EEA1 EEF1E1 EFNA1 EFNA5 EFNB2 EGLN1 EGR3 EI24 EIF4A2 EIF4EBP2 EIF4G2 EIF5 ELAPOR1 ELAVL1 ELAVL2 ELAVL4 ELL ELL2 ELMO1 ELOVL5 ENAH EOMES EP300 EPAS1 EPB41L2 EPB41L3 EPB41L4B EPHA3 EPHA7 EPHB1 ERBB3 ERBB4 ERC2 ERG ERLIN2 ESRRG ETF1 ETS2 ETV3 EVI5 EXT1 EZR F13A1 FADS1 FAT3 FBXO32 FBXW11 FEM1B FGD4 FGF13 FGF5 FGF9 FHL1 FILIP1 FLOT1 FLOT2 FLT1 FMR1 FN1 FNBP1 FNDC3B FNTA FOSL2 FOXF2 FOXK2 FOXN3 FOXO1 FOXO3 FOXO4 FOXP1 FOXP2 FOXQ1 FOXR2 FRS2 FST FSTL1 FXR1 FYN FZD1 FZD3 FZD6 GAD2 GALNT2 GAN GAP43 GATA6 GCH1 GCNT1 GDA GDNF GFRA1 GIPR GIT2 GJC1 GK GLB1 GNA11 GNA13 GNAI3 GNAO1 GNAQ GNE GPC1 GPC3 GPHN GPM6A GPM6B GPR137 GRB2 GREM1 GRHL2 GRIA1 GRID2 GRIN2B GRK6 GRM1 GRM5 HAS2 HBEGF HBP1 HDAC7 HDAC9 HES1 HIF1AN HMGA2 HMGB2 HMGCR HOMER1 HOOK3 HOXA10 HOXA5 HOXA9 HSP90AA1 HSPA2 HTR2B HTR2C HTR4 IDS IGF1R IGF2BP1 IGF2BP3 IL16 IL17RD ILF3 INA INPP5A INSIG2 INTS6 IPO8 IQSEC1 IRF6 IRS1 ISL1 ITGA6 ITPR1 ITPR2 JAZF1 JMJD1C JMJD6 KAT6B KAT7 KCNH5 KCNJ2 KCNMA1 KCNN3 KDM2B KDM5A KDM6A KIDINS220 KIF1B KIF3B KIF5B KITLG KLF13 KLF3 KLF5 KLRB1 KMT2A KPNB1 KRAS KTN1 L1CAM LAMC1 LAMP2 LARP1 LATS2 LCOR LCP1 LDB1 LDB2 LEPR LGI1 LHX1 LHX3 LHX6 LIMS1 LIPG LMTK1 LMTK2 LMTK3 LOXL4 LPP LRIG1 LRIG2 LRP6 LRRC15 LRRC4 MAF MAGI1 MAGI3 MAK MAL2 MAP1B MAP2K1 MAP2K3 MAP3K2 MAP3K3 MAP4K4 MAPK9 MARCKS MBD4 MBNL1 MECOM MECP2 MED1 MEF2C MEF2D MET METAP2 MFF MFHAS1 MGAT5 MITF MKRN1 MLEC MLLT1 MMAB MMP16 MOB1B MORF4L1 MPP1 MRAS MRTFB MSN MT1E MTCH2 MTDH MTF1 MTM1 MTMR3 MTOR MTR MTRR MTSS1 MYB MYO1C MYO5A MYO5B NACC1 NAMPT NAP1L1 NAV1 NAV2 NAV3 NCAM1 NCOA1 NCOA4 NDC1 NDRG1 NDST1 NECTIN1 NEDD4 NEDD9 NEK7 NETO2 NF1 NFAT5 NHLH2 NHS NIN NIPBL NIT1 NKX2-2 NOVA1 NOX4 NPAS3 NPTX1 NPTX2 NR1D2 NR3C1 NR4A3 NRCAM NRG1 NRN1 NRXN1 NSD2 NSD3 NTN4 NUAK1 NUMB NUS1 OGDH OGT OLFM1 ONECUT2 OR51E2 OVOL1 PAFAH1B1 PAIP2 PAK1 PAK2 PALLD PALM2AKAP2 PAPPA PARD3B PATZ1 PAX5 PAX6 PBX2 PC PCCA PCDH10 PCDH11Y PCDH17 PCDH8 PCDH9 PCLO PCMT1 PCSK6 PDE10A PDE1A PDE4D PDE7B PDE8B PDGFRA PDK1 PDLIM7 PDSS2 PEG10 PER2 PFKFB3 PFN1 PGK1 PGRMC2 PHACTR4 PHC3 PHF6 PHIP PHLDB1 PI15 PIAS2 PIK3AP1 PIK3C2A PIK3R1 PITPNM3 PJA2 PKHD1 PLAGL1 PLCB4 PLCG1 PLD1 PLOD2 PLXNA3 PMEPA1 PODXL POLI POU2F1 POU2F3 POU6F2 PPCS PPM1A PPM1F PPP1R12A PPP3CA PPP6C PRC1 PRCP PRDM16 PRIMA1 PRKAA1 PRKAA2 PRKAB2 PRKACA PRKACB PRKAR1A PRKAR2B PRKCE PRKCI PRLR PROK2 PRPS2 PRR11 PRRX1 PRUNE2 PTGER3 PTH PTP4A1 PTPMT1 PTPN4 PTPN9 PTPRB PTPRE PTPRG PTPRN2 PTPRZ1 PURA PYGO2 QKI RAB10 RAB21 RAB23 RAB27A RAB2A RAB34 RAB35 RAB3IP RAB40B RAB5B RAB8B RAC1 RAD23B RAD51 RALB RALGDS RAP2B RAPGEF2 RAPGEF4 RARG RASA1 RASSF1 RASSF8 RBFOX1 RBM14 RBM5 RBPMS RCAN1 RCC2 RDH11 RDX RECK REPS2 RET REV1 RGS17 RGS2 RGS5 RHOJ RHPN2 RICTOR RIOK3 RIT1 RLF RLIM RND3 RNF139 RNF41 RNF8 RNLS ROBO1 ROCK1 RPIA RPP30 RPRD1B RPS6KA6 RPS6KB1 RRAS RSU1 RUNX1 RYK RYR3 S100PBP S1PR2 SACS SAMTOR SASH1 SATB2 SBDS SCARB1 SCN1A SCN2A SCN3A SCN9A SCP2 SCUBE3 SDC2 SEC14L2 SEC62 SEMA5A SEMA6A SEMA6D SESN3 SETD7 SEZ6L SFPQ SFRP4 SGK3 SGMS1 SH2D1A SH3BP5 SH3GLB1 SH3KBP1 SHC1 SHC4 SHOC2 SHOX2 SIK1 SIK2 SIN3B SIRT1 SLC12A2 SLC12A5 SLC12A6 SLC16A7 SLC18A3 SLC1A1 SLC1A2 SLC22A5 SLC23A2 SLC24A4 SLC25A1 SLC26A4 SLC29A3 SLC2A3 SLC35C1 SLC39A1 SLC39A10 SLC39A9 SLC46A1 SLC4A4 SLC4A7 SLC5A3 SLC6A9 SLC7A2 SLC7A8 SLC9A2 SLCO3A1 SMAD1 SMAD7 SMC2 SNAI2 SNAP23 SNX27 SOBP SOCS7 SON SOS1 SOS2 SOX5 SOX6 SP1 SP3 SP7 SPAG8 SPECC1 SPEN SPIN1 SPRED1 SPRY3 SRPK1 SRSF3 SRSF6 SS18 SSX3 ST3GAL2 ST3GAL3 ST7 STAG1 STAR STARD13 STARD7 STC2 STK17A STK17B STK33 STMN2 STN1 STX17 STXBP5 SYNCRIP SYNE2 TAB3 TAC1 TACC1 TAF12 TAF15 TAFA4 TAOK1 TARBP1 TBC1D4 TBL1X TBL1XR1 TBR1 TBX1 TBX15 TBX5 TCF4 TCF7L2 TEAD1 TFAP2A TFAP2B TFDP2 TFRC TGFBR1 TGIF2 THBS2 TIAM1 TLCD3A TLE4 TLL1 TLN1 TM9SF4 TMEM127 TMOD1 TMSB10 TNFAIP8 TNFSF11 TNFSF4 TNIK TNKS2 TNPO1 TNS1 TNS3 TOM1L1 TOP2A TOPORS TOX TOX3 TP53INP1 TP53INP2 TPD52 TPM1 TPM2 TPR TPT1 TRIB3 TRIM13 TRIM32 TRIM33 TRIM37 TRIO TRPC5 TRPM3 TRPM7 TRPS1 TSC22D3 TSGA10 TSPAN4 TTN TWIST1 TXLNA TYRO3 UBE2L3 UBE2Q2 UBR1 UCK2 ULBP1 UNC5D UPRT USP13 USP15 USP5 USP6 USP9X VAMP3 VAMP8 VANGL2 VCL VGLL3 VLDLR VTI1A WASF2 WASL WHR1 WIPF1 WNK1 WNT5A WSB1 XIAP YES1 YWHAE YWHAG YWHAH ZEB1 ZEB2 ZFHX3 ZFP36 ZFP36L1 ZFYVE16 ZHX1 ZHX2 ZIC2 ZIC3 ZMYND11 ZNF148 ZNF24 ZNF577
Column: 41419_2018_1094_MOESM10_ESM.csv--Gene_Symbol
Caption: (PubMed), we assembled a list of cancer related-miR-96 predicted targets (944 genes, supplementary table **8**)  Supplementary table 8

Genes (12): ABCE1 CAMTA1 CLPTM1L HMGCR IVNS1ABP LCP1 OVOL1 PMEPA1 PRKCI RDH11 SGK3 SPATA13
Column: 41419_2018_1094_MOESM11_ESM.csv--Gene; 41419_2018_1094_MOESM11_ESM.csv--Gene_name
Caption: Orthotopic-derived LMets had lower miR-**9**  Supplementary table 9

Paper: PMC6180100
